Paper: PMC4686122
Source: Rummagene, which extracts columns of genes from supplementary tables. Genes are given as human symbols even where the study used another organism, and not in the table's order.

Column: mmr-13-01-0641.nxml--Gene_symbol
Caption: expressed genes exhibiting upregulated or downregulated expression levels are presented in Tables III and **IV**  Selected downregulated genes with differential expression levels in Hirschsprung's disease and normal tissue samplesDDCGAP43PIK3CDSCG2RTN1ADRA2BPKDCCCOBLTLR5NLRP11TAF8TAB3
Genes (12): DDC, PIK3CD, TAB3, RTN1, TLR5, NLRP11, PKDCC, TAF8, GAP43, COBL, SCG2, ADRA2B
